Paper: PMC7576729
Source: Rummagene, which extracts columns of genes from supplementary tables. Genes are given as human symbols even where the study used another organism, and not in the table's order.

Column: 13148_2020_947_MOESM4_ESM.docx-0-Gene_symbol
Caption: during critical illness, on the long-term neurocognitive development of children [10]. Location of the 1**4**  Additional file 4. Location and gene-related protein functions of 147 studied CpG-sites. Location of the 147 studied CpG-sites within gene section or intergenic region and corresponding protein function if applicable, ordered according to the different patterns identified
Genes (84): AAK1, ADGRE1, AIM2, ATAD2B, CCDC200, CD36, CD86, CD93, CENPA, CEP85L, CHST11, CLNK, COL15A1, CS, DBNL, DEDD2, DPP8, EIF3E, ETS1, FGR, FNBP1, GPER1, GRAP2, GSE1, HDAC9, HIP1, HIVEP3, HSD11B1, IGFBP7, IL19, INO80, KAT6B, KAZN, LITAF, LYAR, LYST, MAP3K2, MAST3, METTL16, MNDA, MRTFA, MS4A6A, MYOF, NIPSNAP3B, NLRC5, NSMCE2, PDE4B, PHF10, PKM, PLA2G15, PLD3, PRKAG2, PRKCA, RAB11FIP4, RASA3, RHBDD2, RIN3, RNF217, RTTN, SARDH, SCN11A, SETD7, SIPA1, SLC35E1, SORCS2, SRGAP1, STPG1, SVIL, TBC1D1, TBC1D8, TCF7L2, THADA, TNFRSF1B, TNFSF11, TPP2, TPST1, TTC7A, TUBGCP2, UBASH3B, UBP1, XRCC4, YAP1, ZFR, ZSCAN25
